Paper: PMC11661664
Gene lists read by software from the paper's tables and supplementary files (Rummagene). Names were converted to human gene symbols, whatever the organism studied; row order is not kept.

Column: MARC-45-2400615.nxml-Table_1-Catalyst
Genes (6): ADCY3, ADCY1, ADCY2, ADCY6, ADCY4, ADCY5
